Paper: PMC12824659 (part 3 of 9)
Gene lists read by software from the paper's tables and supplementary files (Rummagene). Names were converted to human gene symbols, whatever the organism studied; row order is not kept.

Column: BLOOD_BLD-2024-027692-mmc9.xlsx-Zhang_et_al-Unnamed_20
Genes (1326): APEX2, ABCB10, CXADR, DKC1, GSPT1, AIMP1, KLHDC8B, DDX23, ERI1, UNG, SUPT16H, TGS1, TP53I3, RTCB, CLUH, MRRF, C1D, CASP6, CCNE1, GPT, HAUS7, UBE2J2, SLC44A4, SCOC, PRXL2B, SLC25A21, HPS1, COMMD1, TARS2, TMEM14A, LCA5, BRCA1, TEX261, PWP1, EIF2B5, KCNN4, LRP11, MKKS, PLRG1, PRDX2, ATG4C, HOOK1, B4GALT2, CDC42BPA, COMMD4, PSMA4, RRP36, BCL2L12, DRG1, CYB5A, SLC39A8, PUS7, MRPL49, KCNH2, LAGE3, ABCF2, HEATR1, MRPS33, MED11, CCNB2, ACSL5, FBH1, NBAS, MRPS9, HES6, VDAC3, SMC2, DNAJC17, COA4, ASF1A, TIMM9, DDX41, KIF2C, IPO4, DCAF6, COQ5, SUPT4H1, HSF1, DNAJC19, DIAPH3, HAT1, RHOT1, PRKAR1B, GCDH, SARS2, TRUB1, COG4, PFDN1, OMA1, DPY30, TAF1B, RIOK1, AKT1S1, MRPL19, HAX1, WDR43, L3MBTL2, RCL1, NOL8, PSMC4, MRPL52, RBX1, GRPEL1, TRUB2, DLGAP5, TUSC2, PSME3, GLRX5, PPA2, NOP10, EIF4E, COQ9, PHB1, DLD, UBE2K, PSMD14, SMUG1, RPP38, COA3, ATP6V1C1, NDUFV3, ZNHIT3, RBFA, POLD2, UMPS, TMEM242, PSMD10, MELK, SNX8, GOT1, PIGQ, MRPL35, DES, MFSD2B, RAD18, NAT10, GADD45GIP1, MRPL47, BAZ1A, SREBF1, NCAPD3, MRPL15, RNF40, DDX56, SLC39A3, MRPS2, IFT74, POP7, MNS1, SLC6A8, PEX19, DCAF7, PSMG3, SLC22A16, SNAPIN, MPDU1, VTA1, FAM13A, ISY1, ADRM1, CDK10, DLAT, ECHDC1, PPT2, PFDN4, MTFR1, SF3A3, CENPQ, MRPL22, HADH, CD82, MRPL44, RAD17, DNTTIP1, NARF, VPS29, MRPL14, MRPS7, WIPF3, IFT43, SURF6, ERI2, MTFR2, MBOAT2, GNL2, NDUFS2, PAXIP1, ALKBH3, CCDC112, COX15, NEK1, ISOC2, TMEM9, EPS15L1, SLC9B2, CBR4, ANKH, TRMT13, TONSL, RRM1, PISD, CNKSR3, DDX54, NSL1, TMEM14C, PCMT1, ICA1, KDM1A, AIDA, MRPL21, APOBEC3B, SMC6, STEAP3, TUBG1, ALAD, CBR1, CEP104, TRAK2, EMG1, MFN1, ANKRD26, LBR, HSPE1, TRMT2A, NMU, NEK2, COPB2, CENPP, RAP1A, ACO2, PKLR, CCDC86, KEAP1, SF3B3, CHMP4A, PARP2, NSMCE2, PRKAB1, PSKH1, HTRA2, UCHL3, GATA1, EXOSC7, ATF1, FXN, EIF2B1, ZC3H13, MGAT4B, MSH2, SNAPC3, GPN1, SLC37A4, IMMT, CA1, SLC25A11, RFESD, VAPB, PAFAH1B3, DECR2, NOP14, RRP9, PMS1, DDX10, UROS, PDHB, TSPAN17, INTS7, AHSA1, AMT, IFRD2, NPRL3, MPC2, XPR1, TELO2, MRPS26, SLC41A1, METAP1, TTLL12, TSFM, ATPAF2, INIP, MRPL24, TMEM126B, FARSA, HPRT1, NOP58, POLA1, CSNK2A1, POLR3K, TRAP1, CCDC137, TRAF2, BCCIP, CMBL, NIP7, MFHAS1, TFRC, SPTB, DDX28, TRIP13, MICOS10, SHARPIN, RMDN3, PSMG1, VRK2, GUF1, ARFRP1, TPX2, CDCA4, SLC48A1, GTF2F2, PDCD6, ELOVL6, UCK2, PTCD3, UBIAD1, ELOVL1, UTP6, AARSD1, EMC6, EI24, BOLA3, BANF1, PCID2, FAM89A, WDR36, HARS1, FCF1, ESF1, CCDC25, AQR, MIPEP, COPZ1, FKBP4, RPA1, TBL3, ANLN, PIP5K1B, CCT3, MRPS11, NUP107, MND1, DDI2, HCCS, PCYT2, ARNT, GIGYF2, CNRIP1, HSBP1L1, RPL7L1, FANCI, METTL2B, NUP133, IARS1, CCNB1, METTL5, CHAC2, PSMD1, SART3, ACAD9, DNAJC8, TIMM8B, TFDP1, EPCAM, SMYD5, GLRX3, NFS1, MAPDA, XK, SPTLC2, U2SURP, COPS3, HECTD3, ARPC1A, MALSU1, PRPS1, PHF6, ATAD1, NDUFAF4, COMMD3, TRAF7, ATIC, NUP42, MYL4, XPO5, SNRPD1, EBNA1BP2, MED24, MRPL3, SPTA1, MMUT, BRF2, UBAC1, SLC25A39, SPTBN2, LRR1, TGM2, MTHFR, GLOD4, DCAF11, AFG3L2, WDR77, CNNM2, MCM6, METTL21A, MDN1, TRIP4, MRPL51, TP53RK, ACHE, TIMM23, ATP5IF1, WDR81, THEM6, MRPL12, ICAM4, MRPS18C, HSD17B8, ACADS, EGLN2, PSMD11, BABAM1, PBK, NELFCD, BCAT2, MTLN, ATAD3A, PARPBP, SLC16A9, RFC4, FAM3A, ANK1, SMIM1, CYC1, MED8, CCT4, TSG101, METAP2, KIF4A, CISD2, NUDC, HLTF, MYCBP, UBA5, POLR2K, RRP7A, LARP4, MRPL37, DTYMK, GMPS, MRPS28, ZNRD2, POLE2, SRI, SCO1, FAF2, EIF2B3, METTL1, ASH2L, PRPSAP2, AIMP2, CUL4A, SNX1, GOT2, AGL, SAYSD1, HSD17B10, ADD2, GCAT, PPME1, LAS1L, STRADB, ZFYVE21, CLTC, RPP40, IVD, ROGDI, PRKAG1, DHODH, STAU1, FEN1, PSMD2, CWC27, UFSP2, MAD2L1, TUBB2A, NDUFA10, UBE2T, BCS1L, GUCD1, PDCD11, MITF, PPIE, ACAA2, VBP1, RUVBL2, PREB, ZWILCH, ICMT, MRPS30, NDUFA8, DYNC2I2, RFK, IL15RA, FASTKD2, CENPW, NADK2, RSRC1, NARS1, HBS1L, TST, SLC11A2, KLHL7, PSMA5, ATP7A, CTPS1, EXOSC2, RILP, ARHGEF39, PHF7, NECAP2, CDK5RAP1, SSBP3, ILKAP, MTFMT, NOP16, FHL2, BRIX1, NDUFAB1, DOLPP1, EIF4E2, SLC43A3, GABPB2, ARMC1, MLST8, SLC31A1, PMPCA, EPRS1, NDUFB1, CMSS1, ZNG1B, PDZD11, GRWD1, USP5, RRP1, STK25, FH, PAICS, LETM1, SNRPG, VCF2, ZNF273, ORC1, MTIF2, CAPRIN2, CTSE, MMADHC, MCTS1, MIS18A, CETN3, MRPS16, POLR3GL, CHMP1A, MRPL16, DRG2, AKR1C3, GOSR2, PLA2G12A, SDHC, MCM10, DHX32, WDR3, AGFG2, TMC6, MTX1, UBAP2L, TSNAX, HNRNPF, DLST, COPS5, SLC25A17, TMEM68, PRMT3, LARS2, PPAN, DNAJA3, NDUFV2, TANGO2, RPF2, LDB1, CAST, CDC23, KRT13, WBP4, UBA3, RHAG, POLE3, LIN9, RFC2, POLDIP2, ASNSD1, CLCN4, TIMM17B, ABCE1, AFMID, SDHAF2, RAD51, CENPV, TMEM141, FAM114A2, BLVRB, FN3K, ACTL6A, COL18A1, ANAPC7, UBE2V2, CKS2, MCM3, MUC1, PPIL1, KIF15, TFR2, CDYL, SYNGR1, COCH, RPP30, EMC2, TMPRSS9, DECR1, HMGN5, G3BP1, RPL26L1, DDX18, ANAPC13, TTC1, NOM1, ERI3, PSMB5, AGPAT5, GEMIN7, FASTKD4, NMT1, ALG3, CHEK2, POLR1E, CPSF4, TPD52L2, SHMT1, SLC66A2, NOC3L, DNAJC11, TBC1D23, MRPL13, AKIP1, MCM8, GPATCH4, PES1, ENOSF1, GTF2H1, SH3GLB2, CKAP5, SLC25A38, EIF5B, TP53BP2, POLR2H, MYBBP1A, UTP20, RNF5, TANGO6, SMIM10, NUP37, CCDC34, METTL8, STX2, DPH2, SERBP1, FAHD1, COA6, SLC4A1AP, MRPL34, DSN1, SMARCAD1, COG2, LRRC47, BCAP29, NR2C2AP, TRMU, EXOSC3, MRPL43, MRPS12, KPNA3, CPOX, WDR12, PEX3, HAUS4, SAMM50, WDR4, TPGS2, EEF1E1, TRMT112, MTHFD1, EMC4, HSD17B4, ATP5MF, KIF23, ISCA2, SLC43A1, NCAPH, GLRX, CEP250, GMNN, EXOSC8, PINX1, EPOR, DAXX, GRTP1, ERCC6L, PRELID2, TACO1, SDHA, GPN3, POLD1, CDK1, NAA50, TMOD1, GTF3C5, NOP56, MTREX, EYA3, NDFIP1, LYAR, BTF3L4, NAA20, ARHGAP19, CMAS, SRRD, FAM178B, PNPLA4, PUS1, GCLC, SLC38A5, PPIP5K2, RPIA, CCDC15, NDUFS1, PSMC3, ELAC2, PAK1IP1, NCLN, MRPL41, PGAM5, CA2, OAT, MCAT, CLIC2, MGME1, KPNA1, HSPBP1, SPC24, IMP4, LTV1, DPM2, NR2F6, PRMT5, PELP1, CEP20, RARS1, MRPL50, GTF3C6, PYCR1, UTP14A, SLC30A9, ORC3, ARMC6, TIPIN, COA5, SLIRP, CPVL, CCT6A, SCFD2, PSMD12, MRTO4, BLVRA, SKIC8, KLF1, PPP1R8, ORC2, KATNA1, PNPT1, NOL10, DCUN1D5, FARS2, PLEKHJ1, MAD1L1, TIMM13, OIP5, ZNF146, ETFA, RECQL, PREP, HMBS, HAUS2, UQCC2, RAB10, PSMD4, HIBADH, NAP1L4, CCHCR1, AAAS, GHITM, TXNL1, EMC8, CCT2, TDG, NME4, MMAB, ATP5MC1, BAG2, NOLC1, PSMG4, MTX2, MRPL46, FASTKD1, DEXI, TMX2, ZNG1A, NIFK, MLH1, NME7, IK, CDH1, GSKIP, BPHL, POLR2I, NDUFB3, CCT5, LARP1B, RPL22L1, GSTT1, FBXO7, RACGAP1, SUPT20H, GALNT6, CD59, TP53, PPIH, CD320, NUP93, SPATA33, PSMC2, ABCC5, MRPS31, POLR2F, KATNBL1, TNXB, EIF3J, SUCLG2, CCDC124, MOSPD1, PIK3R4, GLRX2, TIMM44, MPST, DPCD, RRP15, MYH10, RPA3, FBXO22, WDR59, RAN, RAD23A, EIF2S2, ABT1, FUNDC2, MRPL55, TSR1, CCNA2, MRPL27, EIF2S1, MRPL39, AAGAB, PSMD6, NELFB, METTL2A, PDHA1, CENPK, MRPL36, GALNT10, SLC19A1, DCAF13, NDUFAF2, DHFR, GET3, HIGD1A, MPLKIP, CTPS2, MIX23, KIF20A, HDAC7, CINP, MINPP1, SNRNP40, KGD4, LSM6, DYNC1I2, ESPN, PRC1, NOC4L, ABHD10, CDK7, UROD, SRSF1, MRPL18, DPM1, ASAP1, DDX1, YARS2, PPP2R1B, MRPL45, CKAP2, NFIA, NUP160, CDC16, AIFM1, NPL, RAD50, VPS25, CWC22, MKS1, SOD1, TMEM161A, RFXAP, REXO2, HK1, ANP32A, ALG1, PPOX, THYN1, CDC27, FIS1, KEL, MTAP, OCIAD1, NIBAN2, TAF6, RFXANK, FTSJ3, MCM2, DOHH, SMIM8, TSC22D4, TLCD4, TCP1, FOXRED1, TOMM40, TSR3, FUZ, TIMM10, HBB, SSBP1, POLA2, CHCHD1, AURKA, SFXN4, PPID, PTRH1, CCAR1, MRFAP1L1, RFC5, ORC4, DPH6, COQ2, MRPL40, KNOP1, CIAPIN1, EXOSC5, GTF2H3, FECH, HSDL2, GSTM3, PSMC1, NDUFB6, MRPS14, NUDCD2, KLHL18, SDAD1, MPHOSPH10, SNW1, AK2, SLC33A2, GTF2A2, MPHOSPH6, LYRM7, CSTF1, TIMM8A, CPAP, TXNDC9, PEX7, SUGT1, ARMC8, PPIL3, DEPDC1B, PRDX3, NDUFC1, ZDHHC14, GPKOW, ATG3, MRPS18A, PDAP1, PTTG1, GYPA, TMEM222, CAMKMT, EIF3A, DENND10, PTGES3, MED4, EEFSEC, IPO11, AHSP, ALDH1A1, PSMD9, A4GALT, RANBP10, CDC20, SUCLA2, MRPL28, NUP188, MRPS25, RCC1, LTN1, SIGMAR1, MED16, AFG2A, CISD1, RAD51C, NDUFS3, CASP3, INO80C, TARBP2, AKAP1, YIPF6, LONP1, IMMP1L, TMEM97, SLC7A1, RCCD1, MRPL42, SPDL1, REPS2, PIR, UQCR10, EXOC5, PXMP4, ZWINT, GAS2L3, LEO1, COPS4, HEBP1, RPA2, DAAM1, ARMC10, EMC1, ILF2, COMMD10, IFT38, CARM1, CEP57L1, HSPA4, MRPL4, CA8, TMEM14B, NDUFAF7, RPS6KL1, PHKG2, TESC, THG1L, VPS52, AK1, DYNC1LI1, CDK2, KIF20B, GBGT1, POLR3H, RHOBTB3, RUVBL1, MECR, LRRC59, ATP5PB, MRPS22, COQ3, OARD1, SPECC1, DHX33, MOB4, SS18L2, MRPS10, CPSF2, GPALPP1, CDCA3, NUP62, MRPS23, MGST2, STAM, PKP4, B3GALNT1, PTRH2, MLLT3, TRAPPC4, STYX, MAGOHB, ATAD3B, LPCAT3, LRPPRC, RFC3, DAP3, ECI2, TIMMDC1, APOOL, GART, TARS1, STOML1, DNAJA4, BUB1, APOBEC3C, PMPCB, ALDH18A1, SDHD, MED25, TADA2A, AMMECR1, EXOSC1, ITGB3BP, PFKM, ERMAP, SRPK1, TAF9, NMNAT3, LRRCC1, WDHD1, VPS72, POP4, FLAD1, TXN2, CSE1L, ACAT1, STIP1, POLR2D, UBTF, UQCRFS1, NUDT19, UBAP2, SACK1D, SEC14L4, BMS1, FARSB, YEATS4, SLC25A13, HBQ1, PSMA3, CHCHD3, APEH, CLPX, MRPS15, ITPA, ENG, HNRNPAB, PCCB, RNASEH2A, PIGH, NCS1, CBY1, POC1A, RNASE1, MICU2, ANKLE1, ISOC1, HSPD1, GEMIN2, USP14, KNSTRN, DEPDC1, RITA1, HAGH, QTRT1, CTU2, HAUS6, COA1, HMGCL, AASDHPPT, DIMT1, MOSPD3, HAGHL, TEX30, RANGAP1, CEP85, TTC32, ZMAT2, ATPAF1, TAF12, CPSF3, KLHL12, AARS1, ACOT13, TIMM22, SPRYD7, TRAPPC12, REXO4, POFUT1, PNO1, PRIM1, MOGS, PFDN6, RMND5B, MRPL1, MRPL20, COASY, MRPL2, PSMD3, EIF4EBP1, PNPO, TSLIG1, MRPS18B, RALBP1, CD36, WDR46, CLPB, ABCB8, ACTR6, MIMS2, PA2G4, AP2B1, FN3KRP, GRPEL2, PQBP1, TRAPPC3, LXN, TIMM50, HBA1, RAE1, MAP2K2, MRPL17, SRP54, TAB1, UCHL5, GFUS, SGTA, SLC29A1, ADSL, APIP, DYNLL1, HMMR, NTMT1, PITHD1, CENPF, TBPL1, GAR1, MTCH2, E2F4, GPR155, PSMC6, RNF123, PCK2, VARS1, CCDC47, HDDC3, CDK4, VRK1, MRGBP, GAD1, IFT52, LARS1, MNAT1, SSNA1, TFIP11, MFAP1, SSB, ADH5, TBC1D7, TMEM209, SNAPC5, PSMF1, UTP18, SLC25A42, VPS26A, EPB42, THOC3, SLX9, ARV1, ALKBH2, CRLS1, CACYBP, TXNRD2, RBM42, NDUFA6, ABCF1, RPAP3, IDE, THOC6, EPHB4, ACSS1, TMA16, MRPS6, HMGB3, MAEA, PDHX, MITD1, MRPS34, RPUSD3, OGFOD1, GFM1, METTL13, MAT2B, RMDN1, HSD3B7, ECH1, RARS2, ST6GALNAC1, GNL3, API5, THRA, BSG, GCLM, STOML2, AGPAT3, UBLCP1

Column: BLOOD_BLD-2024-027692-mmc9.xlsx-Zhang_et_al-Unnamed_21
Genes (635): RNF123, CDKN3, AGFG2, CAMKMT, TUBG1, NUF2, ASH2L, ANKFY1, RCL1, EXOC5, ERI2, KNOP1, CTSE, RANBP10, TPRA1, TST, SPTB, NMNAT3, HK1, GRPEL2, NCAPD3, SLC38A5, HOOK1, L3MBTL2, PDIK1L, NOP10, STRADB, RMDN3, TSPAN5, LMO2, PPOX, FAM13A, TANGO2, CR1L, HAUS2, ELOVL1, METTL13, CHMP4A, ACADS, KLF1, TP53RK, CKAP5, VPS72, ARNT, CCNB2, CDC20, GPATCH4, GOT1, WDHD1, DNAJA4, METAP2, TFR2, VDAC3, EXOSC3, TFIP11, SLC25A17, CYB5A, GTF2H3, GFUS, RRS1, DPH6, HARS1, THEM6, CA1, TNXB, SEC22C, CARM1, SRRD, CCNDBP1, PPAN, LIN7C, RFC3, YPEL4, RNF40, ADD2, GAD1, NME4, EYA3, ACTL6A, DOLPP1, PRC1, ANKLE1, AKAP7, AHSP, PIGQ, RCCD1, TRMT1L, GEMIN7, PTRH2, HBG2, MELK, ECT2, REPS2, CHCHD1, SMC6, GTF2F2, SCAF1, SPECC1, SLC11A2, CAPRIN2, FAHD1, HCCS, SPTA1, FN3K, TRAK2, GUCD1, TUSC2, SH3GLB2, PABIR1, MIX23, HMGN5, SNRNP40, DHRS13, PRDX2, MITD1, METTL2A, KCNH2, ALAD, GAR1, CEP250, GPR155, UMPS, TIMM44, MRPL27, RAB3IL1, HSDL2, ERMAP, E2F4, ABCA7, CDC34, SLC22A4, SRI, EPB41, CDYL, DDI2, ATG3, FEN1, XK, DOHH, DPF3, HBB, PTTG1, MXI1, AK1, MLH1, MRPL42, NDUFA8, PKLR, ZDHHC3, LDB1, ATPAF2, SLC9B2, ISCA2, MFHAS1, LIN9, ATP5IF1, ENOSF1, PSMD5, SNAPC3, TGM2, LXN, MPDU1, COMMD1, VPS29, FXN, ACHE, ZNRD2, NSMCE2, CDC27, ABCB10, PSMC6, PPT2, TLCD4, SLC43A1, SMIM1, MAPDA, AP2B1, WDR4, MRPL14, FASTKD1, ATP7A, HBG1, GYPE, UROD, LEO1, CENPE, AURKA, GYPB, KIF20A, TIMM10, USP15, TMEM14C, SLC29A1, STK25, PSMC4, VARS1, CCNE1, AQP1, ECI2, ST6GALNAC1, ESCO2, ATF1, METTL1, NCAPH, PSMG1, CDCA3, SLC25A38, MCM8, UBR1, GFI1B, ARMC8, FBXO7, PPP2R5B, ACAT1, MRFAP1L1, PRPS1, SNRPG, NCEH1, ASF1A, CMAS, UBE2T, COQ3, SLC66A2, BCCIP, NDUFC1, SLC25A37, RRP7A, SEC14L4, PCID2, KIF23, SGTA, TROAP, STEAP3, GYPA, MYH10, CDC16, NCS1, SLC16A9, FBXO22, MCM2, CBR4, TXNRD2, PSMG3, HTRA2, STRN3, UCHL5, MRPL1, CENPP, UROS, TMPRSS9, RILP, USP14, FAM178B, RRM1, IPO11, PRXL2B, CPOX, MRPL39, SRP54, MINPP1, MRPL34, CETN3, ARFRP1, DHFR, RNF5, CDK2, KIF2C, ASAP1, DSN1, AP2A1, SLC31A1, NARF, KEAP1, TPX2, RFC4, BLVRB, NUP188, MRPS31, MRPS18C, FANCI, MRPS28, MRPS9, TP53BP2, MTFR1, KCNN4, SLC2A1, PNPT1, MFAP1, TMEM86B, EPN2, KPNA1, APOBEC3B, MCM10, PIF1, SLC6A8, RPS6KL1, RPA3, RPIA, OIP5, MICU2, RFESD, ENG, FAM114A2, RAD23A, CPSF2, GATA1, PLA2G12A, SPC24, MIS18A, B3GALNT1, SOX6, HAGH, DLGAP5, KEL, SREBF1, ARV1, ZNF451, RPF2, ATP6V1C1, DPM2, EXO1, CCAR2, EIF2S2, LBH, CENPA, EPOR, GART, HES6, COMMD4, PRMT3, MOSPD1, CDCA4, CAST, GOT2, ACAA2, TAL1, HMMR, VBP1, ORC4, REXO2, MRPL50, DDX1, RBX1, ANAPC7, VPS52, ETFA, AFG2A, TBC1D23, NUP37, PAK1IP1, RRP15, OSBP2, PSMD1, TRIM59, HEBP1, SPRYD7, NAP1L4, GABPB2, NOM1, CD36, PMM1, HEMGN, KIAA1586, ANK1, MRPL36, CCNF, GPN3, ARHGEF39, CCDC34, HSD17B4, CENPK, TTLL12, MDN1, MRPL35, AKT1S1, LPCAT3, CEP20, CLTC, SCRN3, PSMF1, BPGM, STX2, VRK2, IRF2, TMEM14B, PFKM, MRPL46, KRT13, TMOD1, TBPL1, OPTN, A4GALT, UTP20, TFDP1, SNCA, UBAC1, PIP5K1B, TMC6, THOC3, COG2, PDHA1, PITHD1, SLC7A1, TRAP1, NUDT4, CCT6A, HAT1, GLRX5, STK16, LARP4, NOC3L, PYCR1, LRRCC1, COA6, RECQL4, HBD, HMBS, MGST3, SLC25A39, FARSA, CCNA2, PSMD9, SACK1D, GCLM, ATP1B2, KLHL18, EIF2AK1, MORC3, ADIPOR2, ARMC1, GAS2L3, BOLA3, KIF4A, KIF15, TIMM8B, CCNB1, SUPT4H1, PLRG1, NADK2, VTA1, NDUFV3, AMMECR1, MRPS10, HBA1, IL15RA, EIF5B, ORC1, DCAF6, MRPS34, ESPN, TAC3, RUMY4, GEMIN2, TBC1D7, ALAS2, FECH, USP32, DCAF11, NPL, TFRC, ATPAF1, RPS6KA1, MED8, IFI27, GADD45GIP1, UQCC2, DNAJC11, ACSS1, AEN, PPME1, PSMC2, AREL1, TSPAN17, RITA1, MED25, MRPL20, DYNC1I2, EIF2B3, SLC48A1, MTX2, TMA16, APEH, RRP36, NPRL3, RANGAP1, CEP85, RHAG, ANKH, AAAS, PCCB, STIP1, TAF9, BAZ1A, PNP, NANP, NFS1, TESC, KPNA3, GLRX, CLPB, PRKAB1, HECTD3, APEX2, CRLS1, APOBEC3C, PSMB5, ABCC5, DDX56, AIDA, ATP6V0A1, GALNT6, EGLN2, GPKOW, FBH1, ERI1, H1-0, PLK1, CA3, MED11, HBM, SLC43A3, PPIL1, CHAC2, CSE1L, PISD, ZER1, SLC37A4, EIF3J, SPAG5, BORA, DNAJA3, HSBP1L1, XPNPEP3, PIR, YIPF6, ZNF273, WDR81, KNSTRN, ST3GAL2, ORC2, CLCN4, NEK1, TONSL, GCLC, HBQ1, CBY1, CCDC15, HLTF, ZFYVE21, MRPS18B, COPB2, KLHDC8B, PLAGL2, MRPS18A, CA2, TMEM141, GPT, EXOSC8, MBOAT2, HJURP, PBK, GIGYF2, RMND5B, ZC3H13, HBA2, MICAL2, MYL4, MSH2, MUS81, RHD, CEP57L1, SNX22, BMP2K, MIMS2, ACAD9, POLR3H, PXMP4, MUC1, TRIM10, POLE2, FIS1, HBS1L, RHOT1, KGD4, BCAP29, DECR2, TUBB2A, DIAPH3, DEXI, UBE2O, CDK1, EPB42, BUB1, TIMM23, MKS1, SLC25A21, DEPDC1B, BLVRA, STK11, TRAPPC4, SELENBP1, AKR1C3, LCA5, VRK1, NMT1, ZUP1, SNX8, SLC22A16, TADA2A, IFRD2, RHCE, EPHB4, DEPDC1, MLLT3, NFIA, MARK3, MRPL49, EIF2S1, CNNM2, GAB1, PSMD6, NEK2, PRKAR1B, GMNN, NUP42, MTLN, MRPL2, SPDL1, CA8, PSMD12, ST6GALNAC4, SYNGR1, NR2C2AP, RFXAP, OAT

Column: BLOOD_BLD-2024-027692-mmc9.xlsx-Zhang_et_al-Unnamed_22
Genes (473): H1-0, RHAG, ABCB10, MCM10, TMOD1, RFC4, TRIM10, SMIM1, HBA1, NME4, BLVRB, MTFR1, AIDA, SLC29A1, DAAM1, STRN3, KEL, EPB42, TET3, CRLS1, SLC43A1, MCM4, PIGQ, ATP5IF1, MLH1, PLOD3, KAT2B, PSMD6, TNS1, MCM7, TMEM14B, FANCI, CA1, CENPQ, SLC37A4, KIF23, ASAP1, KIF4A, RPA3, TPRG1L, KNTC1, ELOVL1, FBH1, SMC2, BMP2K, YPEL4, CHPT1, SLC1A5, FKBPL, DCAF6, ACYP1, CA8, SPTB, H2BC3, ATF1, RMDN3, CEP57L1, GAS2L1, MORC3, PABIR1, GAS2L3, SEC22C, SLFN13, DPH6, HEBP1, RHCE, ALAD, CENPP, CENPU, CDK1, EIF2AK1, CLTC, HECTD3, CCNDBP1, MSH2, MGME1, KLF1, WDR81, PITX1, PITHD1, H2BC26, POLR2I, UBE2T, HEMGN, PPME1, SNX22, CDKN2C, AP2M1, SACK1D, FHDC1, TLCD4, AMMECR1, CAPRIN2, MFHAS1, E2F8, HBG2, WNK1, FBXO5, RCL1, PCNA, DCAF11, PSMG3, UROD, ZNF451, HAT1, SREBF1, STRADB, MIMS2, VRK2, BRCA1, KLHDC8B, OPTN, MARK3, OAT, CDCA4, DOLPP1, HK1, RAD51, ANKH, SLC38A5, GALNT6, GABPB2, MAPDA, KIAA1586, TUSC2, RACGAP1, HAGH, CHAC2, SLC25A42, ACADS, GYPA, ARL6IP6, GLRX5, PLEKHH3, GRPEL2, COMMD4, COPB2, SLC2A1, ASH2L, CTSE, RNF123, AHSP, CA3, SLC22A23, ADIPOR2, ZNRD2, YWHAH, HBZ, PSMD1, RHD, ICMT, PSMC3IP, MFSD2B, GFUS, PIK3R2, SNCA, TXNRD2, RPIA, CYB5A, TANGO2, TNXB, ERMAP, ST6GALNAC1, STK11, RECQL4, H4C11, TXNDC16, NFE2, PIGC, MED8, ATP1B2, CDC45, DSN1, GCLC, CDK2, ZER1, DHRS13, SLC31A1, DTL, H2BC9, ASF1A, MCM8, RANBP10, FAM117A, APOBEC3B, GPKOW, HDGF, RILP, C1GALT1, GTPBP2, SLC4A1, RFESD, ANKLE1, EPB41, HBB, HTRA2, HBG1, LIG1, FBXO7, TBC1D7, DPM2, SLC7A1, KLHL18, NUDT4, TMEM14C, SELENBP1, ADD2, RRM2, CDC25A, CCNE1, SLC25A21, TK1, CMAS, TPRA1, TFDP1, VBP1, GAB1, ISCA2, TSPO2, RRM1, EXO1, CA2, PSMC2, CDT1, KRT13, H2AC15, MRPL2, EIF1AY, SLC43A3, HOOK1, TAL1, LRRCC1, REPS2, NANP, WDHD1, BOLA3, RFXAP, EHBP1L1, TUBG1, ABCC5, PMM1, TONSL, OSBP2, GATA1, H3C11, GMNN, NFIA, H3C12, POLR3H, ARHGAP23, JAZF1, WDR76, APEX2, DNAJA4, ZNF273, MYL4, PHRF1, H2AC11, GYPC, EPN2, VDAC3, HBQ1, H2AC14, SH3GLB2, ASF1B, CAMKMT, MRPL34, STAM, CPOX, SEC14L4, XK, CDC16, RAD23A, NUSAP1, H4C1, H2AC12, H2BC13, CCDC15, FECH, SPTA1, PSMD9, H3C3, UBAC1, SLC66A2, CEP85, ANKRD9, LGALS3, PPT2, PPP2R1B, SNRPG, PAQR9, NAP1L4, HMBS, TRAK2, BSG, SLC22A4, TSPAN5, CNNM2, MINPP1, VRK1, ORC1, BCAM, ABHD5, SPC25, LRR1, AQP1, HLTF, NMT1, KLHL7, ARMC1, SNAP29, ALAS2, CARHSP1, NCEH1, TMEM11, POLA1, H4C4, ROGDI, ENTPD5, TMEM222, GFI1B, STX2, HBM, ABCA7, PABIR3, SMC6, GTPBP1, BPGM, POLE2, FAM13A, RNF40, LBR, TDG, AK1, TBPL1, CSE1L, CDC27, HBA2, SKA1, UCP2, SLC11A2, DMTN, DONSON, MYH10, SLC22A16, GYPE, SPC24, IK, ST3GAL2, VCF1, TESC, FBXO9, ANK1, SLC6A8, DNAJC9, BCAP29, AKAP7, FKBP8, DDI2, TSPAN17, H3C7, ATG4A, CD58, PRC1, DPF3, METAP2, MCM2, NPRL3, CLSPN, PKMYT1, PSMD2, HBD, PPOX, FN3K, PCMT1, NPL, PRDX2, SSBP3, HARS1, SP2, CD36, NDUFC1, TFRC, FEN1, FAHD1, AP2A1, H4C8, MOSPD1, PNP, NARF, H2AC13, CCNE2, ATG4D, UROS, PIP5K1B, USP14, KCNH2, EPOR, SLC30A1, MXI1, CCNF, RAB3IL1, MBOAT2, MGST3, CDC34, PBK, PPP2R5B, PFKM, HJURP, PAXIP1, TMBIM1, SPATA33, GPR146, SLC48A1, E2F4, H4C2, CLCN3, A4GALT, CDC6, ZNF672, SOX6, PRIM1, DCK, USP32, PRKAB1, GCLM, PSMF1, H3C10, LIN9, DYNC2I2, H4C14, DLGAP5, DMC1, SLC25A37, NCAPD3, FANCB, SNX8, ERI2, MPDU1, GYPB, PRPS1, PAQR4, ACHE, CCNA2, SLC2A4RG, DHFR, CCP110, H2BC17, SPECC1, ATP6V0A1, MYBL2, DECR2, DNA2, TAC3, SLC25A39, KCNN4, STEAP3, ESCO2, SLBP, ZDHHC3, TRNAU1AP, CDYL, CR1L, TCF19, RRP36, TMEM86B, LBH, RFC3, YIPF6, ST6GALNAC4, EIF2S2, RB1, SMIM5

Column: BLOOD_BLD-2024-027692-mmc9.xlsx-Zhang_et_al-Unnamed_23
Genes (185): GLRX5, PRDX2, SLC25A37, CR1L, PAQR9, MXI1, AP2A1, DPF3, TENT5C, CLCN3, XK, AK1, TMCC2, HBA1, CA3, UBAC1, GFI1B, KEL, CA8, GPR146, BCL2L1, SLC25A39, ANKLE1, TANGO2, TUBG1, ESPN, SLC22A23, HJURP, HMBS, SNX22, USP32, NPL, CDC27, SPTA1, MFHAS1, SNCA, DPM2, CCNDBP1, ARHGAP23, TSPAN5, AQP1, E2F2, PIP5K1B, PSMD9, FBXO9, CCNF, FAXDC2, OSBP2, RILP, MIMS2, TAL1, RHAG, NUDT4, FECH, SPECC1, NFIX, UROD, STOM, HBD, MINPP1, SLC22A4, EPOR, BSG, JAZF1, RAB3IL1, RAB6B, AQP3, AMMECR1, FAM117A, NCEH1, CA1, KAT2B, MYL4, TESC, PDZK1IP1, DCK, CDC34, EPB42, BPGM, SLFN14, TNS1, HBZ, ALAD, SPTB, CPOX, EPN2, DNAJA4, SOX6, LGALS3, SMIM5, TRAK2, CHST2, KIF23, GYPA, AHSP, PPP2R5B, OPTN, EPB41, DHRS13, SEC14L4, EIF2AK1, H1-0, GCLC, SMIM1, SELENBP1, TMOD1, WNK1, MGST3, ABCB10, TROAP, MOSPD1, CA2, IFIT1B, TRIM58, CPEB4, ERMAP, PLEKHH3, HAGH, ANKRD9, YPEL4, HBM, BMP2K, ST6GALNAC4, HBB, RSAD2, YIPF6, DCAF12, E2F4, ANK1, RNF123, RANBP10, TLCD4, PIGQ, VCF1, TMPRSS9, NFE2, DLGAP5, SACK1D, DMTN, TRIM10, GYPB, HECTD4, TFRC, UBE2T, HBA2, BCAM, ACHE, BLVRB, SLC38A5, DEPDC1, TSPO2, RHD, CTSE, FHDC1, RAD23A, RHCE, RFESD, ANKH, SLC14A1, TLN2, PNP, ARHGEF12, SLC4A1, SLC6A8, SLC1A5, HBG2, HEMGN, ATP1B2, TMEM86B, CMAS, HTRA2, SLC2A1, PPME1, ACSL6, TNXB, GCLM, GAS2L3, TRMT1L, STRADB, SLC22A16, ALAS2, GYPE, HBQ1, STAM, PRR5

Column: BLOOD_BLD-2024-027692-mmc9.xlsx-Zhang_et_al-Unnamed_24
Genes (546): PRKD3, F2R, TMEM163, MYO19, CTDSPL, TGFB1, ABRACL, AARS1, SEPTIN11, BCKDK, GIPC3, MGLL, GINS4, GUCY1B1, CTDSP1, OSGEP, HIPK2, FCGR2A, ARL15, DGUOK, MMRN1, EXTL2, SRP9, STK16, METAP1, CSRP1, DPY19L1, IDH3G, MLC1, KIFC3, PRKAR2B, COQ2, POLK, CIAPIN1, MFAP1, CLEC1B, CAPZB, FGFR1OP2, PKP4, PTPN11, CD84, ABCC5, SLC35B4, PRPSAP2, TADA3, XRCC1, RAB27B, COMMD7, LRRFIP2, CAPN1, PDE3A, METTL3, CORO1B, TARS3, MDC1, TAL1, STUB1, ZSWIM7, RECQL, TTC27, RAB37, ADCY6, PFKP, SNX3, DGKG, KIF2A, INF2, DAAM1, CLEC2L, NINJ2, PDLIM1, TNIK, SPN, SMC1A, VASP, ITGA2, PDCD6, RDH11, YDJC, MEA1, GGH, STAT5A, GJA4, FAR2, KAZN, ADI1, CPXM1, PLTP, CNST, ADRA2A, MAN2A1, GSS, VANGL1, GPAA1, INPP4B, PMVK, AP1M1, COPS6, XTBD1, UNC45A, PPIF, MAML1, RPN1, TWSG1, MICAL1, DTD1, RPIA, RASAL2, GPATCH11, TJP2, GOLM1, TMEM45A, TNNT1, FHOD1, PRTFDC1, SDHAF2, VCL, GFER, MEF2C, SERPINE2, SLC18A2, ACTN1, MANF, CALU, UBA2, NFU1, ARPC4, TMX1, LAGE3, TMEM126B, SLC44A1, CD9, CSTF1, MEIS1, GP6, ARHGAP6, CMAS, PRADC1, RSU1, PON2, ATP13A2, MPV17, ACAD8, ACYP1, GDF11, ARL2BP, SELP, PDIA6, HENMT1, TPI1, PBX1, ABHD11, ATP2A3, TCEAL8, TPM1, SLA2, INPP5B, SMARCA2, AKR7A2, KATNB1, PYGB, GGCT, MCUR1, CDC42BPB, PIP4K2A, ABCC4, CCDC85B, FAM50A, RAB13, CAPN11, MFNG, GAS2L1, PRXL2B, GP1BA, PLGRKT, SNTB1, CMTM5, GAB3, ENY2, CCNB1IP1, CCDC28B, PF4, YARS1, CD151, BACE1, PARVB, ARHGAP32, SPTB, TMEM87B, CDIP1, KRI1, M6PR, ZNF789, PSMD4, CDK2AP1, SSX2IP, RBPMS2, RTN3, VPS28, UNG, NDUFAF3, HMG20B, ANKRD35, LTBP1, ELP6, ARF3, HSD17B4, DCTD, EVA1B, GALK1, ATE1, ARHGAP21, PIGS, DPY19L4, AP3D1, TAGLN2, TRIM24, GCSAML, PTGS1, LIMS1, CD2BP2, PEPD, EBAG9, CDC45, FLI1, BTBD2, CENPK, CNPY2, STAT5B, GSN, MCM3, MAST4, NHLRC2, STOM, ASH2L, HAUS1, MTHFD2L, ISOC1, PITPNC1, EI24, DPPA4, CHD1L, MAPRE2, CERS2, PRELID2, CARS2, LANCL3, STXBP5, FERMT3, NRIP1, SLC25A11, YIF1B, GMPR, MTHFD2, ALOX12, TUBGCP4, SESTD1, GALNT12, ORAI1, UBE2E3, ANTKMT, TEC, ITPA, GPR180, OXCT1, ZNF792, MPP7, CPAP, HINT2, MGAT4B, OPHN1, BIN2, CUEDC2, RALB, METTL2B, MFSD6, PRKACB, ASL, NLK, ST7, TMEM165, DOK1, DNMT3B, PYCR2, TMSB15A, SKA2, APOOL, ASF1B, MFF, BMP2K, FAM120AOS, DAD1, DCBLD2, ANKMY2, COG6, JAGN1, MEST, CCDC14, RMI2, DUSP23, WFDC1, CAMTA1, RTN2, CCDC25, INPP1, MAPK12, PHKB, ATP6V0E2, SCCPDH, BRCA1, ITPKA, PTK7, CENPV, ZNF850, ACLY, FKBP3, PSTPIP2, G6PC3, NQO2, HS2ST1, EXOC3L2, ENOPH1, NT5M, LRP8, SOS1, CKAP2L, COL2A1, SLC52A2, DHRS7B, E2F6, PTPN18, RAB8A, BDH1, BTK, CLU, POLR3GL, DONSON, HYAL3, PROS1, GIPC1, ITGA2B, TK1, P2RY1, PCYOX1L, RNF167, NPAT, MMS22L, CACYBP, PGM1, EIF4G3, PCGF6, AXIN1, TC2N, KLHL42, EFHC2, CCDC82, MED12L, ARL2, PIGF, TRIM56, KLHDC3, SV2A, VWF, RAB38, FUT8, TCEAL4, MBOAT2, PPIE, GSTM5, ILK, TRPC6, PIP4K2B, NUDT3, NABP2, DNM1L, SEC11A, PDLIM5, OGG1, ENO2, ASMTL, SERPINB6, KALRN, ACAT2, B3GAT3, AHCYL2, PDIA5, FUCA2, ENTREP3, BCAP29, LCP2, XRCC2, TSLIG1, ARPC1A, CYFIP1, UPF3A, MNS1, AUP1, GP9, ATP6V0A2, HDAC8, MAP3K5, NRGN, LAPTM4B, RNF8, MLEC, RUSC1, FADS2, CARD8, ARL16, CMTM6, DBNL, GATAD1, FBXW9, CLN6, ZNF664, CRAT, VPS13A, ABHD14B, SMIM12, FANCG, CKB, GATA2, MMAB, AK3, PLCB4, ALDH16A1, RAP1B, SHMT1, SPNS1, ZBTB16, FADS1, ASRGL1, GSTM4, NT5C, HERC2, LTC4S, FBXO4, PRKG1, TMEM214, EFNB2, CAMK1, PCYT1B, ITGA6, INKA1, WRNIP1, SPTSSA, DCTPP1, ARHGAP10, IGSF10, DAG1, ITGB3, USP18, SLC9A9, TEX264, FAM3A, ST6GAL2, TCEAL3, TMEM18, ZMAT5, RNASEH2C, FDPS, TTC7B, RSAD1, CHEK2, MARVELD1, COG4, SLC35B1, TLN1, SLC39A1, USP20, SQLE, ASAP2, DNM3, APTX, WDR1, GRHPR, PHKA2, NFIB, PEX7, POLR3K, TUBA1C, ACD, PTGER3, PEA15, PRPS2, ANXA7, PAPSS1, DDHD2, GIT1, TMEM220, TBXAS1, ARHGEF12, HTRA2, RAMP1, AGBL5, SVOPL, EMC8, ISYNA1, SSBP4, TSPAN32, LAMTOR1, DEAF1, SLC30A5, SLC37A1, TIPE1, URM1, PRKCQ, SUSD3, NT5C3A, ZFAND2B, CEP104, TRAPPC12, CLCC1, SUPT4H1, PDLIM7, PLEK, MYCT1, ENSA, CD164, PSMC5, NR2C2AP, HIRIP3, MAFG, RPS19BP1, HIGD1A, TMEM106C, SLC22A17, MICU1, LAT, ACOT8, RAC3, TMEM9, PLXDC2, TCEAL1, DCXR, CLTA, ING5, PRDX4, CEP41, FKBP1B, TPP2, UNC13D, LRRC45, RAB1B, DYNLT5, NIT2
